Source: Rummagene, which extracts columns of genes from supplementary tables. Genes are given as human symbols even where the study used another organism, and not in the table's order.

Genes (27): ABHD12, ACTG1, ADCY1, ADGRV1, AIFM1, ARSG, ATP1A3, ATP2B2, BDP1, BSND, BTD, CABP2, CCDC50, CD164, CDC14A, CDH23, CEACAM16, CEP250, CEP78, CHD7, CHST3, CIB2, CISD2, CLDN14, CLIC5, CLPP, CLRN1
Column: MGG3-8-e1343-s002.docx-0-Gene
Caption: patient (III.1) underwent exome sequencing and bioinformatics analysis that included 174 deafness‐associated genes (Table **S1**)  Table S1  Click here for additional data file

Genes (27): COCH, COL11A1, COL11A2, COL2A1, COL4A3, COL4A4, COL4A5, COL4A6, COL9A1, COL9A2, COL9A3, CRYM, DCDC2, DIABLO, DIAPH1, DIAPH3, DMXL2, EDN3, EDNRB, ELMOD3, EPS8, EPS8L2, ERAL1, ESPN, ESRP1, ESRRB, EYA1
Column: MGG3-8-e1343-s002.docx-0-Gene_1
Caption: patient (III.1) underwent exome sequencing and bioinformatics analysis that included 174 deafness‐associated genes (Table **S1**)  Table S1  Click here for additional data file

Genes (58): EYA4, FGF3, FGFR1, FGFR2, FITM2, FOXI1, GAB1, GATA3, GIPC3, GJB2, GJB3, GJB6, GPSM2, GRHL2, GRXCR1, GRXCR2, GSDME, HARS1, HARS2, HGF, HOMER2, HSD17B4, IFNLR1, ILDR1, KARS1, KCNE1, KCNJ10, KCNQ1, OSBPL2, OTOA, OTOF, OTOG, OTOGL, P2RX2, PAX3, PCARE, PCDH15, PDZD7, PEX1, PEX6, PEX7, PHYH, PJVK, PNPT1, PTPRQ, RDX, REST, RIPOR2, ROR1, S1PR2, SERPINB6, SGO2, SIX1, SIX5, SLC17A8, SLC22A4, SLC26A4, SLC26A5
Column: MGG3-8-e1343-s002.docx-1-Gene
Caption: patient (III.1) underwent exome sequencing and bioinformatics analysis that included 174 deafness‐associated genes (Table **S1**)  Table S1  Click here for additional data file

Genes (56): KCNQ4, KIT, KITLG, KMT2D, LARS2, LHFPL5, LMX1A, LOXHD1, LOXL3, LRP5, LRTOMT, MARVELD2, MASP1, MCM2, MET, METTL13, MITF, MPZL2, MSRB3, MYH14, MYH9, MYO15A, MYO3A, MYO6, MYO7A, NARS2, NISCH, PRORP, SLC44A4, SLC7A8, SMPX, SNAI2, SOX10, STRC, SYNE4, TBC1D24, TBX1, TECTA, TIMM8A, TJP2, TMC1, TMEM132E, TMIE, TMPRSS3, TMTC2, TNC, TPRN, TRIOBP, TSPEAR, TWNK, USH1C, USH1G, USH2A, WBP2, WFS1, WHRN
Column: MGG3-8-e1343-s002.docx-1-Gene_1
Caption: patient (III.1) underwent exome sequencing and bioinformatics analysis that included 174 deafness‐associated genes (Table **S1**)  Table S1  Click here for additional data file

Paper: PMC7434730
